Gene lists read by software from the paper's tables and supplementary files (Rummagene). Names were converted to human gene symbols, whatever the organism studied; row order is not kept.

Genes (19): TP53, CDK12, MSH2, DOT1L, FGF19, CCND1, PIK3CA, CROT, NOTCH1, ADGRA2, ERBB2, ROS1, MTOR, FGF3, ATM, PTEN, RPS14, FGF4, MED12
Column: oncotarget-07-66020.nxml--Gene
Caption: burden was recognized, indicating the role of other resistance-conferring mechanisms. As summarized in Table **1**  Genetic alterations in ctDNA associated with resistance to anti-HER2 therapyPIK3CAERBB2MTORCDK12TP53ROS1ATMNOTCH1MED12MSH2CCND1FGF19FGF3FGF4GPR124CROTDOT1LRPS14PTEN

Paper: PMC5323211
